Gene lists read by software from the paper's tables and supplementary files (Rummagene). Names were converted to human gene symbols, whatever the organism studied; row order is not kept.

Genes (237): A1BG, ABCD2, ACTB, ADAM9, AGPS, ALCAM, ALDH18A1, ALDOC, AMBP, AMPD2, ANXA5, AP2A2, APMAP, APOA2, APOA4, APOB, APOC1, APOC2, APOC3, APOC4, APOD, APOF, APOH, APOL1, APOM, ARAP1, ASAP1, AZGP1, BCO2, BID, C1QB, C1QC, C1R, C1RL, C1S, C2, C4BPA, C4BPB, CADM1, CALB2, CBL, CBLN2, CBLN4, CCND2, CD14, CD34, CD44, CD5L, CDC42, CETP, CFB, CFHR1, CFHR3, CFHR5, CHDH, CLCA4, CNDP1, COMP, CPN2, CRP, CRYM, CSF1, CYTL1, DAG1, DCC, DCN, DKK3, DNER, DSG2, ECM1, EFEMP1, EGFR, ENPP2, EPHB2, ERAP2, ERBB2, ESYT1, F11R, F13B, FAT4, FBLN1, FBN2, FCGBP, FCN3, FETUB, FMR1, FOLR2, FRZB, FTCD, FYN, G3BP1, GGH, GLOD4, GNAI2, GPR37, GPX3, GREM1, GSK3B, HABP2, HBD, HGFAC, HGH1, HIF1A, HMGB1, HPGDS, HRG, ICAM1, ICOSLG, IDS, IGFBP2, IGFBP3, IGFBP5, IGSF8, IL5, IL6R, ILK, INSR, ITIH1, ITIH2, ITIH3, ITIH4, ITPRID2, JAK2, JAM3, JCHAIN, KIAA1217, KIF15, KIFAP3, KLKB1, KNG1, LAMC2, LAMP1, LAMP2, LBP, LCAT, LHPP, LPA, LRP8, LUM, LY75, MAP4, MASP1, MAST1, MATN2, MBL2, MCAM, MCAT, MIA, MMP14, MMP2, MMP3, MMP7, MRS2, MSH2, MVP, NCAM2, NCAN, NONO, NPC2, NPTN, NRP1, OLFM1, ORM1, OSTF1, PDCD4, PDE4D, PDIA5, PDIA6, PENK, PEPC, PI16, PIMREG, PKP1, PLTP, PON1, POSTN, PPP5C, PRDX2, PRDX4, PROC, PROS1, PROZ, PSMD1, PTK2, PTPRA, PTPRJ, PTPRK, PVR, PZP, QDPR, QSOX1, RAB35, RAB7A, RAN, RGMB, RIDA, ROBO2, SAA1, SAA4, SARDH, SCN2A, SCRN1, SELENOP, SELL, SERPINA10, SERPINA3, SERPINF1, SERPINF2, SHBG, SLC25A16, SLC25A6, SMC4, SND1, SNRPA, SPTBN1, STAB1, STAB2, SUPV3L1, TFPI, THRB, TIMP1, TJP2, TNXB, TPM1, TPR, TRPC6, TXNL1, UNC5C, VAPA, VASN, VCAM1, VCAN, VTA1, VWF, WDR19, XIRP1, XPNPEP1
Column: 41398_2023_2485_MOESM2_ESM.xlsx-Supplementary_Table_1-Unnamed_1
Caption: signed weighted network was constructed based on Pearson’s correlation with soft thresholding power = **1**  Supplementary Table 1, 2, 3

Genes (59): AMPD2, APOA2, APOA4, APOB, APOC1, APOC2, APOC3, APOC4, APOD, APOF, APOH, APOL1, APOM, ASAP1, CBLN2, CCND2, CDC42, CSF1, DCN, DSG2, ERAP2, F11R, FBN2, FYN, G3BP1, GGH, GPX3, ICOSLG, IDS, IGSF8, IL5, INSR, ITIH4, ITPRID2, JAM3, LAMP1, LAMP2, LCAT, MASP1, MMP2, NCAN, NONO, NPTN, PDE4D, PKP1, PROC, PTK2, PTPRK, QDPR, SAA4, SARDH, SERPINF1, SNRPA, TFPI, TIMP1, VAPA, VCAM1, VCAN, WDR19
Column: 41398_2023_2485_MOESM2_ESM.xlsx-Supplementary_Table_2-Unnamed_3
Caption: signed weighted network was constructed based on Pearson’s correlation with soft thresholding power = **1**  Supplementary Table 1, 2, 3

Paper: PMC10256808
